Paper: PMC10580530
Gene lists read by software from the paper's tables and supplementary files (Rummagene). Names were converted to human gene symbols, whatever the organism studied; row order is not kept.

Column: 12986_2023_764_MOESM1_ESM.docx-0-Gene_symbol
Caption: remaining 6 proteins acting as either riboflavin membrane transporters or cytosolic enzymes (Additional file **1**)  Additional file 1: The Flavoproteome—Proteins requiring riboflavin or flavin cofactors for their function
Genes (50): AGPS, AIFM1, AIFM2, BLVRB, COQ6, CRY1, CRY2, CYB5R3, CYBB, DLD, DUOX1, DUS2, FDXR, FLAD1, FMO1, FMO2, FMO3, FMO4, FMO5, FOXRED1, FOXRED2, GFER, GSR, HACL2, IYD, KMO, MICAL1, MICAL2, MICAL3, MTRR, NDOR1, NDUFV1, NOS1, NOS2, NOS3, NQO1, NQO2, PCYOX1, POR, PPCDC, RFK, SLC25A32, SLC52A1, SLC52A2, SLC52A3, SQLE, STEAP3, TXNRD1, TXNRD2, TXNRD3
